Paper: PMC11672262
Source: Rummagene, which extracts columns of genes from supplementary tables. Genes are given as human symbols even where the study used another organism, and not in the table's order.

Column: ADVS-11-2408462-s001.docx-1-Gene_A
Genes (31): SRI, LOC102724023, MRPS9, UBB, LETM1, HSPA1A, HSPD1, RPS27A, HSP90AB1, ATP5F1C, HADHA, SLC25A5, MPV17, ATAD3C, USP30, MTHFD2, NUDT9, RANBP2, PPP2R2B, AARS1, COX6C, CYC1, SPATA18, MDH2, CALM1, SLC25A24, OAT, NRP1, ECI2, ACADVL, PTCD2

Column: ADVS-11-2408462-s001.docx-1-Gene_B
Genes (33): LYRM7, PRXL2A, HSPA1B, MCUR1, ATAD3A, AGPAT4, STARD13, RALBP1, XPC, PITRM1, USP48, DLGAP5, CHDH, NDUFAF7, AFG1L, CASP8AP2, ATP23, MCUB, MUTYH, VPS13C, GATD3, PHB2, ATP5ME, DHX36, PCK2, HSPA13, HEATR1, ATP5PO, ADCY10, HSP90AB1, CALM3, WARS2, PNPT1
